Paper: PMC10700392
Gene lists read by software from the paper's tables and supplementary files (Rummagene). Names were converted to human gene symbols, whatever the organism studied; row order is not kept.

Column: main.nxml--Gene_name
Caption: in Table 3 while those between the P and S groups are shown in **Table 4**  List of the screened DEPs between S group and P groupABCB6ARSKCYP8B1RAB20ETNPPLTUBB1
Genes (6): ABCB6 ARSK CYP8B1 ETNPPL RAB20 TUBB1
